Paper: PMC2034490
Gene lists read by software from the paper's tables and supplementary files (Rummagene). Names were converted to human gene symbols, whatever the organism studied; row order is not kept.

Column: gkm651.nxml--Gene_Probe_name
Caption: a universal vector oligonucleotide (34 nt). Oligonucleotides were synthesized by DNA Technology A/S, Denmark (**Table 2**)  List of oligonucleotides (selectors, vector and primers) used in the MLGA protocolARSRY_2MADH4SIM2L1CAMSOD1TYMSABCC4SERPINB2BRCA2STCHSRY_1RPS6KA3NFATC1VectorFwd. primerRev. primer
Genes (13): SRY, AR, BRCA2, NFATC1, L1CAM, TYMS, RPS6KA3, SMAD4, SERPINB2, SOD1, ABCC4, HSPA13, SIM2

Column: gkm651.nxml--Oligonucleotide
Genes (12): TYMS, SIM2, SMAD4, L1CAM, ABCC4, SERPINB2, BRCA2, NFATC1, RPS6KA3, HSPA13, SOD1, AR
